Paper: PMC10951985 (part 1 of 2)
Source: Rummagene, which extracts columns of genes from supplementary tables. Genes are given as human symbols even where the study used another organism, and not in the table's order.

Column: mmc1.pdf-30-Gene
Genes (17): BAK1, EIF2AK3, BAX, IFITM1, FAS, ATF6B, NOG, CD70, MYH8, HYOU1, MSC, COL8A1, NKX2-5, COL5A1, HSPA5, FADD, BMP4

Column: mmc2.xlsx-SM_Mutants-Unnamed_3
Genes (174): FGL2, ZNF880, FTL, AREG, MYOD1, TSTD1, COL8A1, ATP2A1, CYBA, KRT17, H2BC14, PXYLP1, CDH15, SORBS2, ITGA4, RBP1, LSP1, H3C1, TNNI1, NID2, NGFR, EPAS1, INHBA, SMCHD1, RBFOX1, RGS9, MT1F, TGM2, F2R, SLC7A11, H2BC13, H4C12, SGK1, CDON, AQP3, CCDC8, TPBG, ASS1, KLF5, FPR1, FGFR4, MFAP2, DES, SPOCD1, CHAC1, TMT1B, COL3A1, SGCD, H2AC17, SLC48A1, ITGB3, PCDHGA11, TPD52, ADORA1, ADIRF, PLEKHA6, RIPOR2, ELN, H2AC18, CAV3, H2AC8, FAM50B, B4GALNT1, PTX3, ZNF556, RDH5, CDH8, ZNF486, PROSER2, MT1A, MYMX, TMEM156, ACSM5, H2AC13, COL13A1, H2AC16, PHLDA2, NKX2-5, ALDOC, H1-5, HTATIP2, EGR1, H2BC18, H1-3, MEF2C, EIF4EBP3, TP53I11, CST6, FILIP1L, H3C8, H4C11, H1-4, F3, IGFBPL1, DCN, HPDL, VAMP8, PDLIM3, H2BC4, ARHGDIB, H2AC21, ADAMTS12, FBLIM1, H3C14, SERPINF1, TNNT1, TMEM216, FEZ1, FABP5, CLDN5, H3C12, PDLIM1, TUSC3, CCL2, BCHE, LIMS2, ARG2, CCND2, GPM6B, HHIP, KITLG, SLC14A1, HSPB3, BEX1, SECTM1, H4C4, HES6, H3C15, PBDC1, APOD, ACTC1, CCL20, H2BC7, PALMD, PKIG, FITM1, MYBPH, RCSD1, CAPG, ANK1, ATF3, S100A4, AS3MT, MAGEF1, PCSK1N, PCDH10, EPHA7, ELMOD1, F2RL2, TNNT2, LIMCH1, P3H2, PCDHGB4, HBEGF, ENPP4, NOP53, ELMO1, DOK7, PLAC8, NCKAP5, PTPRU, H2AC7, ZNF239, RAC2, H2AC20, SFRP1, TYMP, H2AC14, MID1, NPTX2, C5orf46, CD70, SHD, PLPP4

Column: mmc2.xlsx-SM_Mutants-Unnamed_8
Genes (238): LTBP1, TOP2A, NTF3, ELMO1, APOE, INHBA, LMCD1, STEAP3, NPNT, CCL2, RASGRP2, TWF1, PROB1, SLFN5, EXTL1, CHCHD10, SYT6, BGN, ACTN2, PYGM, COL16A1, SCRN1, CSF3, FAM50B, CAPN3, BAG3, MMP14, C14orf132, EHBP1L1, ELMOD1, ALCAM, HOPX, GMFB, CPQ, SGCG, POPDC2, PAPSS2, GPR142, KIF20A, ABI3BP, GSTM3, MYOT, MYL3, QSOX1, ATP2A1, CPNE8, VSTM4, NDRG2, FSTL1, GPRC5C, VAMP8, PGAM2, MFAP5, ARHGAP29, KLHL40, GCHFR, S100A2, COL1A2, COL5A2, LRRC39, VSTM2L, MLXIPL, ARL15, SDC2, RAI14, CYP1B1, BCHE, CADM2, IL20RA, P2RY2, BEX1, CA7, FSD2, SLC2A4, SH3BGR, TMOD3, HSPA13, LRTM1, EDIL3, SBK3, IGSF22, COQ10A, GNS, CLTB, EVI2A, CDH11, DNAJA4, CTRB2, PWWP3B, RPL3L, CCDC85B, TMIE, WDR62, PRC1, LAMB3, ISYNA1, TMEM86A, SCG2, LAMB1, COL5A1, MCRIP2, CRYAB, BGLAP, ACHE, HSD11B2, AQP7, SMIM14, SPOCK1, ACTA1, HHATL, COX7A1, MAP1LC3C, TRDN, CD70, LHFPL2, SYPL2, OLFML2A, SH2B2, GFRA1, COL3A1, DPYSL2, TUSC3, MDK, SLC2A5, UBAP1L, APOC1, TMT1B, NMRK2, MFAP2, NCKAP5, TSTD1, ADAM12, SBK2, MT3, TAL2, PRR32, DCN, FAM89B, GNG12, LOXL2, PIM3, PARP4, CLDN5, SDC1, TFF3, PXDN, TPBG, PDLIM1, LANCL1, CCDC8, S100A4, IQGAP1, MPZL1, ADAMTS1, PCSK1N, SHD, GPT, GPD1, HSPB7, FEZ1, EGLN3, FILIP1, HSPB2, SAT1, KIRREL1, C5orf46, KCNS3, MYL2, MACROD1, CST6, ADIRF, WSCD1, HSPB6, RBP1, PHF6, NOXO1, PBDC1, PVALB, IL17B, PTGS1, CLU, F2R, MSTN, TUBA8, PLEKHA6, PNMT, PCDHGB4, GALNT5, MYOZ1, NID1, TGM2, CREB5, THRSP, MLIP, BIRC3, F13A1, COL8A1, EPB41L2, NDUFC2-KCTD14, SLC38A5, SPON2, TNFRSF18, EIF3CL, TSPAN13, CCND2, LRRC14B, RARRES2, FHL3, ITGA11, CCDC80, PLTP, RCAN1, XBP1, SLC25A4, FXYD6, SLN, GXYLT2, EML1, PRR5L, DHRS7C, DRAM1, FRMD6, ACSM5, TYMP, PHGDH, MMP2, TMEM243, TCAP, NTM, PXYLP1, COL1A1, GLIPR2, CNRIP1, TMSB15A, NR4A1, BEX4, RRAD, SACK1E

Column: mmc2.xlsx-SM_Mutants-Unnamed_13
Genes (988): HTATIP2, ARHGAP23, KCNS3, GSTM3, RPS6KB2, YIPF3, PLTP, WDR5, RGS4, P2RX5, HNRNPUL1, NUP62, HSD17B7, SCG5, EHD2, ANLN, VASH2, DR1, NTM, ZNF260, EXTL3, TUBB, NOTCH3, SPC24, DCN, LRP1, CLEC2B, ST8SIA2, EGR1, ELN, JAG2, SCN4A, MYO7B, ITGA5, ANKRD52, TAB1, VAMP8, RASD1, PCMTD1, MSS51, DKK3, CLCN5, SLC6A6, NUP43, TFPI2, PPP1R15B, TEAD1, AOX1, PDE2A, SQOR, RCAN2, NUCB1, ARHGDIB, IFI30, MFN2, CNPY1, CLUH, ERBB2, CHST3, OAS1, GTPBP1, FTH1, KIF20A, DMKN, MAP4, XAF1, MED25, IPO5, CCDC88A, PANK4, ATP1B4, CADM3, PVALEF, SMCO4, SDSL, ZNF384, SEMA4C, DYSF, EXOG, TXLNA, PGA3, TRIB3, FCHSD2, PLPP5, CCDC9B, IL20RA, MATCAP1, SPTAN1, CRKL, TIMP3, FICD, MVP, FLVCR2, BCL6, FAAP100, RGS12, DMBT1, ADAMTS1, WIPF3, TRPC4AP, MTHFR, TAF1C, IFITM1, PFAS, RASGRF1, RRM2, THEMIS2, EBP, CDK18, MELK, CDKN1C, ITGA3, ABCC9, LIG1, AP1B1, FGFR4, PPP2R5D, ZNF280A, PCDHGB7, IREB2, PEX10, MCAM, FAM234A, MMS19, SELENOP, LRTM1, SLC1A4, DPP9, HSPG2, CAPG, PDGFD, XIRP2, CIC, PRKCSH, PPP6R2, HECTD3, POLRMT, ICMT, SAT1, ITGB6, H2BC5, FAM20B, DDR1, PGA5, MYH7, PIGW, CD14, MAPRE3, APOL5, PMAIP1, CNTROB, SPATA18, PRXL2A, CORO7, DIPK2A, NUMA1, ABI3BP, RUBCN, MAP2K3, FEZ1, CHAC1, LAMA5, SMIM1, SLC38A12, MICAL1, PODXL, DDX23, ADGRG1, PAM, VARS2, RAB31, IFI27, MFAP3L, ACTN2, HAGHL, CXCR4, URB1, ELP1, MYO18A, MLIP, TRMT61A, DHFR, TBCD, NOL6, MSC, EXT2, PLPPR2, NPNT, SYNGR1, COL3A1, GLS, LMNB2, TMEM35A, ALPK2, PRPF8, CYYR1, JUP, FADS3, TP53INP2, CNPPD1, HSPA2, PDGFRB, ANXA6, ARNT2, ARMH3, BCAS1, B4GALNT1, NDFIP1, KLHL30, SULT1A1, TNFRSF11B, SLC8A3, LPAR4, RBM3, PREP, IRGQ, COLQ, HSD3B7, YIPF7, SLC25A25, FOXG1, PPP1R8, CHRND, PRPF19, SRSF1, LCLAT1, ZDHHC20, FAM89B, EFHD1, AP2A1, FNBP1, PRR11, SLC25A12, SEC24C, CHRNG, HLA-A, VPS18, TFF3, ABRA, ABHD17A, POLD1, KIAA1755, SFT2D2, BOC, KRT31, COL5A3, GPRC5B, MT-CO2, CTNND1, LAMB1, CLDN5, CHD3, GYG2, NMRK2, BACE2, NDUFA12, NFIC, WDR62, ID3, PALMD, MYPN, PLEKHA6, VIM, MT-ND6, PPARD, DNAJB4, TELO2, SUGP2, PTPN23, MYOM1, TMEM35B, ISG15, ZFTRAF1, SPATS2, SRGAP2, ALPL, FARP1, CHRNB1, FAM53C, ARCN1, PTPRS, GORASP1, MYOM3, KIF1B, CDH15, KRT80, FN3K, MSI2, NUDT7, IFI6, SRL, SPAG5, IL34, PSMB9, TUBB4B, ZNF444, SFXN3, DPYSL4, PLPP7, GALC, NPIPA9, TM4SF18, ABCG1, PDZK1, OGT, DES, LSP1, CD99L2, ATXN2L, ALDH3A2, FLNA, ADGRE5, PPFIA4, FBLN7, PKMYT1, NID2, MTRFR, SYPL2, FAM124B, LENG8, EPN1, NCAPG2, PC, TEX2, SLC35F5, SYNC, RB1, FGF7, CLTC, PPM1F, MYOZ1, CBR1, PROB1, CENPT, NRAP, MYOD1, VSTM4, INKA2, CIMAP3, SCAP, RRAD, NAA40, ISYNA1, GPI, SOCS3, CLU, ST8SIA5, CDON, IFITM3, JAG1, DBN1, TUSC3, RHOT2, MYOT, DLAT, TRIM72, MT-ND4, PCDHGB4, SMTN, TRPM4, ADM, TEAD3, CST6, STARD13, PPP2R5B, TMEM214, C2CD3, AKAP12, CSTB, ADGRL4, PDCD6IP, CCL2, ASAP3, NRAS, CALCRL, NUP153, SERPINB7, RIDA, ABHD17B, TBC1D9B, OSBP2, KLHL31, ACAT2, UBE4B, LASP1, RCSD1, PLEC, SH2B2, NUP98, BCAM, GLRX5, LDLRAD2, PPIL2, TOM1L2, PNPLA6, HUWE1, DUSP26, TCAF1, DCTN1, PARP14, C19orf81, GPX3, CASZ1, SMG5, ANGPTL1, PRKD1, COL6A3, DCLK1, PBDC1, FOCAD, ARHGEF18, DLL1, PIGO, TPD52L1, GRIK2, NOTCH2, TEX29, ZNF460, SPEG, ARHGEF2, HSPB8, TGFB2, ABHD10, SEPTIN5, LAMB2, NCS1, PFDN2, CARNS1, SLC4A2, MRTFA, SERPING1, TAL2, SLX1A, CASQ2, ADAMTS4, HDAC9, MTA2, TGFB3, POLG, ABCB8, PLN, MIDEAS, OASL, TMEM63B, CFAP298-TCP10L, RAVER1, CD24, COX7A1, CPNE8, CCDC86, GPSM2, AMD1, ELMO1, UBE2L6, ELMOD1, TBL1XR1, TAOK2, CAPN1, TMEM169, C12orf76, TYK2, DARS2, HSBP1L1, CNOT12, ADAMTS7, C10orf71, C5orf46, TUBB3, CLDN11, SPHK2, ADORA1, RUSC2, ARFGAP1, ABCD1, TCN2, FXYD5, ACSM5, ADAM19, CASKIN2, MYH8, AREL1, U2AF2, RPL39L, TMEM176A, TACC3, MBP, POLH, MYH9, INTS1, TSPYL4, SNN, RHOB, MRC2, SEMA7A, CERCAM, XG, ENPP4, CALR, CES1, SYNPO2, CKMT2, SDF4, CACNA1S, BPNT1, KANSL3, CORO7-PAM16, CAMTA2, ABHD2, MPV17L2, PPP1R12C, TMEM176B, PLAAT5, SDC2, PTK7, POMK, SINHCAF, PRKAG3, USP2, GADD45B, DUSP6, HACL2, TUBB6, CDC37, PEA15, CSRNP1, LZTS2, CCDC71, KLHL11, RRP12, PRKACB, PCSK1N, AOC1, KCNQ4, PRDX2, SHISA4, GTF3C1, MFAP2, DOHH, UBAP2L, HEYL, PHLDA2, RAB15, RNF123, PSKH1, KLC2, RTL6, DAGLB, OAS2, AQP1, MAVS, TAF13, UPP1, CHERP, CNPY2, ATAD3A, PRR13, NDST1, ACTR1A, PSG11, CAVIN4, GAK, THBD, SUSD5, POLR2A, BEST3, DIP2C, CLEC14A, CYP1B1, FBXO32, ATAD3B, LMOD2, CHPF2, EHD1, SERTAD1, MAPK8IP3, ACOT11, PCDHGC3, CASC3, GLYR1, BST2, SLC39A4, EPS15, ADCY7, RNF40, SRCAP, CCDC106, COL5A2, DDIT3, DOK7, ATP6V0A1, AHR, FEM1C, GPC1, CCNA2, P2RX4, LRRC14B, SLC16A2, STAP2, COL5A1, AGPAT2, SFRP4, CD70, ARHGEF6, BMP1, TMEM94, THBS1, SLC48A1, CDO1, APOC1, SNURF, NCAPH, MEF2C, YLPM1, MAN2B1, RABEP2, CDV3, RPRD2, C1orf54, KCNJ8, GBF1, HSD17B6, ADAMTS2, NPTX2, MFN1, USP5, CSTA, P2RY6, BEX1, BCHE, HCFC1, PLXND1, PIEZO1, PIR, PLSCR1, PIK3IP1, IFIT3, NDRG4, DGCR2, NUPR1, PDLIM2, RTP4, CADM1, LMO4, DHRS3, STEAP1, GUCD1, SNX19, GNA13, ABLIM3, TSPAN14, IGFBPL1, FBXO10, SDE2, ABR, TTC13, COL19A1, FLNC, GJD4, LMOD3, ARHGEF10L, CYBA, LZTS1, LUM, H2AX, PLXNB1, MX1, MSN, PANX1, HDAC5, RAPH1, PAMR1, TSC2, SEC11C, IFI35, MAN2B2, HSD17B2, TUBB2A, TECPR1, TUFT1, SUPT6H, BSDC1, SLC67A1, SOHLH2, GCHFR, MYH3, HGS, LRRC8D, PRDM2, TCF19, PI4KA, HSPB7, LMNB1, MXD3, PGA4, TCAP, ANAPC2, SNRNP200, EDNRA, COL4A2, CD276, SF3B3, C12orf75, PHOSPHO1, SKP2, BCL2L2-PABPN1, EFNA5, KLHL22, SAA1, PPP2R3B, VGLL3, DMPK, TNFRSF21, UHRF1, MAMDC2, ARMCX2, MOK, RAB11FIP5, IL21R, AMMECR1, PTBP1, DAG1, PPP6R3, APBB1, ZNF385B, CELA3A, CCL5, RUSF1, MAP3K11, PRICKLE1, ADPRH, CARD16, DGKZ, ANO6, KANK2, LITAF, FTO, ESYT1, NCKAP5L, VSTM2L, COL1A2, FAT1, KLHL21, PREPL, DNAJA4, RGR, MYH6, ATP6V0E1, TGM2, SH2B1, FSTL1, H2AC12, AKT2, CRYZL1, SETD7, RAC3, SREBF2, CCDC8, TNFRSF6B, FDFT1, ANKRD13A, MAPKAPK2, IPO9, NOC2L, ATP2A1, NF2, CD9, TSTD1, NES, EIF4EBP1, PCDHB5, MTCL2, ALPK3, PCDH10, TACC2, MGRN1, MYBPC1, PCGF3, MSTN, EEF2, FBXO6, SGPL1, STRIP2, E2F1, NUP160, IVNS1ABP, SEC16A, ZFYVE27, ODC1, RRP9, OSBPL5, FXYD6, QPRT, MX2, TMEM165, CNOT3, UTS2R, FMNL1, SLC5A6, MAMLD1, SUPT5H, FOXM1, TTYH3, CAND2, PAQR4, MAST2, BGLAP, MYBBP1A, PLEKHG2, PJA2, IPO4, FUS, VLDLR, MCM2, GAL3ST4, MED22, SELENBP1, SQLE, SCARB1, ATF5, MED24, FERMT3, PKNOX2, MYO5A, SGSM3, NCLN, NGFR, HEPH, MYH2, AQP3, DGKD, ALDH3A1, SECTM1, CTSC, COPG1, LY6E, MT-ND4L, MMAB, SLC27A1, LDOC1, OCIAD2, GANC, XIRP1, PEG10, CASP1, SLC7A5, TMEM132A, SPON2, HEY1, TBC1D16, IFIT1, IFI44L, CDC42EP1, SEMA6C, FANCG, SRRT, XRCC1, KRT18, TFRC, H2AC7, LZTR1, PYGB, ID1, GADD45G, AHDC1, MAP1LC3C, MFAP4, UNC119, RAB29, NUP188, ISG20, AMIGO2, SIN3B, RGS20, CAPRIN1, TBCE, HEATR3, ACHE, FBN1, SMYD1, PLAC9, TDP1, OLFML2B, SOD3, GASK1B, SLC38A10, IFITM2, RGS16, QNG1, DSEL, DDI2, SIM1, ARHGEF17, MYBPH, RASA3, SYNPO2L, TJAP1, PLCB4, SEMA3C, OGDH, NCDN, DKK1, EMC1, EDC4, BCL3, MT-CYB, PSG1, NMRAL1, TERT, MXRA5, DDX41, GYS1, TPBG, HDDC3, ARHGAP29, NREP, SLC14A1, SLC12A4, CASQ1, TGFBI, SLC41A1, GALNT2, THOP1, PRTFDC1, NKX2-5, FBXL18, POFUT1, MACROH2A2, BRAT1, USP19, PYGM, PLAUR, CDC45, GP1BB, NDP, TULP4, TGIF2-RAB5IF, PIP4P2, OXTR, FCMR, KRT8, MIEF2, WDR6, INTS5, CHI3L1, CCDC3, DDX54, LRP5, MID1IP1, MYO18B, TCEAL7, MYH1, NAV2, KDM5C, COL1A1, LOXL4, ERF, LRRC39, KIF1C, TNS1, PCBP4, HOXC6, UBA1, IMPA2, THRSP, MYL4, CCL3, USP38, ARNT, EPSTI1, RNF144B, IFIT2, POPDC1, VGLL2, CYSTM1, OLFML3, VWA5A, MILR1, COLGALT1, ATF6B, GPC6, NCAPH2, MYF5, RPL26L1, KLHDC3, SLC47A2, SKIC2, ACOX3, PRRC2A

Column: mmc2.xlsx-DEL_Mutants-Unnamed_3
Genes (238): DUX4, CPZ, H3C15, CXCL1, MYL9, H3C14, USP18, TAGLN, MAP2, H2BC17, H3C11, ZNF544, MACROH2A2, ENPP4, ACTA2, TLR4, ARHGDIB, ABHD4, GABARAPL1, AREG, ZNF43, SLC14A1, FBLIM1, INCENP, H2AC25, OSGIN1, H2AC8, C5orf46, COL8A1, IGFBPL1, ACTRT3, CD70, H2AC19, LEPR, KITLG, CHAC1, MT2A, TXNIP, H2BC14, NMRAL1, H4C11, PLAC8, H2AC21, PDGFD, MT1G, LIMS2, CLTC, H2BC5, H2AC7, H2AC14, H3C12, TBC1D8, TSC22D4, H2AC17, H2AC13, TRIB3, FABP5, EPHX1, FMO3, OXCT2, TRIB2, FBXO32, JAG1, H4C5, NID2, GCHFR, ZSCAN18, NQO1, CCND2, SLC12A8, TGFBR3L, CYGB, ZNF93, LOX, PDLIM1, H2BC7, H2BC4, PCLO, PTPRU, KLHL4, H4C12, SERINC2, COL4A5, CADM3, RBP1, CST6, H1-4, PLAAT4, PCSK1N, SEMA7A, LMOD1, C1S, SLC7A11, PC, P3H2, YPEL3, E2F1, ICAM1, CPQ, H2BC21, ABCC3, MT1A, RGS9, SDC2, PIR, AKR1C1, H3C8, PBDC1, DRAXIN, H2BC18, COL11A1, HHIP, TGFB2, H1-5, H2BC10, ACBD4, FITM1, CDH8, AKR1C3, KCNK17, LIMCH1, H2AC18, C1R, C5orf63, XG, LEF1, UBA7, CDKN1C, EBF1, H4C4, IFI35, FAXDC2, H2AC16, H1-2, H1-3, IFIH1, SERPINB7, DBNDD2, MSC, H2BC13, BEX1, SLC6A6, ANGPT1, ITGB2, FAH, TIMP4, TMEM156, ITGA11, PCDH18, CGB8, LGALS3BP, EMC10, ATP2A1, CXCL12, GCA, ADIRF, SLC48A1, NLGN1, PLPPR2, LOXL4, IL21R, PTGDS, TMEM233, FTL, C14orf132, ID1, MCAM, PLSCR4, PSMB9, RBFOX1, H3C1, PDGFRB, SAA2, MEST, TYMP, TPD52L1, MAOA, FRZB, OAS3, DMD, SERPINB9, SLC6A15, MT-ND5, UBE2L6, H4C14, CYBA, ACTG2, KRTAP1-5, SYNGR2, CARD16, EIF3CL, TNFRSF14, BLK, TSPAN8, H3-7, NUPR1, CRYBG1, EPAS1, CASP1, ASS1, H2AC20, CCDC8, ANK1, PODNL1, FAP, LMCD1, APOD, PAX9, TCN2, CRISPLD2, ZNF239, ZNF730, RDH13, IFI30, SORBS2, TSTD1, NGFR, RASA4, DHRS3, ZNF485, NHERF2, CAPG, G0S2, GBX2, CD14, RGS17, DEPP1, VSIR, NKX2-5, SAA1, TXNRD1, ELN, COX7A1, INHBA, CLDN5, CYBRD1, CXCL8, MT1F

Column: mmc2.xlsx-DEL_Mutants-Unnamed_8
Genes (232): PHF6, NTF3, TOMM40, RTKN2, NPNT, TMEM233, GABPA, SCRN1, LIPG, STK38L, AGPAT2, CSDC2, THBD, NPTX2, RDH13, MYH9, ZSCAN18, EFR3A, CYBA, C1orf87, DRAXIN, ITGA11, GREM1, FRMD6, NOTCH2, HIPK3, CTRB2, GADD45G, BIRC3, SCRIB, TGM2, ZNF544, NID1, TFF3, EDIL3, CRIM1, MAPRE3, TIMP3, COL4A1, HES2, NEK7, MYL2, FSTL1, TUBA8, EMB, PJA2, SHISA4, RABGAP1L, CD70, N4BP2L1, NECAB3, CRABP2, LAMA4, LIMS4, AHR, PRSS56, PCK2, CASQ2, FAP, ST6GALNAC4, SHD, NBEA, SYT6, RALGPS2, SEMA3C, NDRG2, CD276, ALPK2, GNG12, RGPD8, CHCHD10, BCL6, C5orf46, FBXO8, PKIA, MIB2, TSTD1, DUSP6, ATAD3B, CLDN11, KLHL31, P2RX5, CSRP3, SKIL, TNFRSF21, IL17B, PDPN, ABI3BP, GASK1B, RAI14, BMF, HSPB7, COX7A1, ATP1A1, ELN, IQGAP1, TPGS1, GATM, ACSL4, ITGB2, MBNL2, FN1, COL11A1, FBXL22, DCP2, LAMA2, PDGFC, DIO2, YES1, ACHE, TMEM40, TCEA3, SOCS3, FILIP1, PLS3, SKIC3, PPP1R27, GMFB, COL5A2, SYPL2, GXYLT2, PRRX1, PLAC9, FRMD3, REEP3, RARRES2, GCHFR, SPON2, FOLR1, ASB2, SBK2, CARMIL1, NPDC1, F13A1, MACROH2A2, NMRK2, ADIRF, TAL2, LANCL1, SLC7A11, MTX3, PCSK1N, VSTM2L, TMEM181, RC3H2, EHD1, CLDN5, C14orf132, MARCKS, CLSTN2, CCDC8, HEY1, HSPB2, DNAJA4, ADPRH, IL20RA, PLAAT5, RBP2, MANBA, NGFR, NEGR1, C5orf63, RGS14, RBFOX1, TRIB3, GFRA1, FHL3, VCAN, TMIE, TYMP, CAPN3, MAP1LC3C, FSD1L, SPEG, CFHR1, PBDC1, LAMB3, FLNA, SEMA6B, MT1X, ZNF93, MGLL, XRN1, SLFN5, INHBA, PRICKLE1, SPIB, LAMB1, RRM2B, PRR4, CELA3A, FAM178B, ANO6, S100A10, GP1BB, ANK2, MYO6, ZC3H11A, MCRIP2, TCAP, SHROOM2, SPRY4, CAMK2B, TSPAN7, S100A2, CCDC85B, ZNF485, ITGBL1, PHGDH, ZNF239, HMGA1, ACTN2, AP1AR, ACTA1, H1-4, IGFBP4, TP53I11, SARDH, XG, BGN, CCN2, CST6, ABCA3, ANK1, PARP4, ITPRID2, COL8A1, ACTG2, ZBTB7C, H2AC25, H2AC20, SSTR5

Column: mmc2.xlsx-DEL_Mutants-Unnamed_13
Genes (186): HHATL, XIRP2, TMEFF2, TM4SF1, KHDC1L, IFIT3, IFI35, CAVIN2, IFIT1, FBXO44, MAL, COL8A1, KRTAP2-3, CYSLTR1, C14orf132, MX1, REEP1, MYL2, HERC6, SIGLEC15, MYBPC1, PDPN, MYOT, RFPL4AL1, SLC34A2, IFI30, RBP1, CAMK2B, MBD3L2B, MYOM1, MBD3L2, BEX4, LRRC14B, IFI44L, HSPB7, H2AC7, IFI6, KRT31, GJD4, CD68, VASH2, CASQ2, IL17B, MYOM2, DKK1, MYOZ1, TERT, IFITM3, ACTA1, MXRA5, THBD, SERPINE1, TAL2, PPP1R27, LIPG, LEUTX, NDRG4, CA7, CD70, H3Y1, IFITM1, TRIM14, TRIM43B, COX7A1, MBD3L5, RCAN2, C5orf46, PCLO, OAS1, IGFBP1, MYH3, CD24, HAS2, IFI44, MYH7, XAF1, IFI27, ALDH3A1, IL20RA, TPD52L1, PSMB9, CPA4, ISG15, UCHL1, PNP, GPX3, MLLT11, CLDN11, F3, TP53INP2, SOHLH2, ZNF544, GPRC5C, CPE, COLQ, PCSK1N, PLAC9, A2M, ORAI1, DCLK1, ATF5, HEY1, PEG10, CSRP3, MBD3L3, ACTN2, MYOM3, ADM, CCN1, CYBA, OAS2, COL11A1, CRIP1, FOLR1, NPDC1, SRL, TMEM132A, RBFOX1, PARP9, SORBS1, CRELD2, EPSTI1, TSPAN7, RGS4, VCAM1, ST8SIA5, BCAS1, OAS3, CCBE1, TNFRSF21, NT5E, PLTP, APOBEC2, SLC14A1, SYPL2, TRIM43, CCDC8, TSTD1, ENPP4, NKX2-5, RARRES2, MACROH2A2, ATP1B4, NPAS1, FAM24B, CCNA1, DUSP26, TMEM233, EGLN3, WIPF3, TNFRSF11B, MYL3, EEF1A2, INHBA, PBDC1, MFAP5, XG, GP1BB, FGF13, NDRG2, PTP4A3, CSTA, F13A1, RFPL4A, ZNF239, MUSTN1, AKR1C2, NRAP, IFIT2, UTS2R, CHCHD10, NPNT, CST6, CKMT2, OASL, CYP2J2, BCL3, LOXL3, SH2B2, ZSCAN18, IFIH1, FGF7, FZD9, KRTAP1-5, KLHL31, HSPB2

Column: mmc2.xlsx-DEL_SM_Mutants-Unnamed_3
Genes (783): STUB1, PDLIM3, AQP3, MYO6, CDON, MINK1, CLPTM1L, CAPG, PIGQ, PLEKHA6, CXCL8, HSPB3, ZNF556, ANKRD11, BTBD3, ATP6V1A, PDLIM1, B3GNT2, TXNDC11, TAGLN, DNAJC6, MBIP, H2AC17, ALYREF, MAP2, CD70, TRIR, RNF182, H1-4, GDF15, CREB3L1, SOCS5, UBXN6, SPANXB1, EPS8L2, ATP8B1, MT-CO2, RDH5, CSK, CIZ1, SPRYD3, MEGF10, MT-ND5, TRAM1, SGCA, SSRP1, GPRC5A, TM9SF2, FAHD2B, TRIM3, ITGA4, TRIP10, SLC1A3, HOPX, ITGA7, H4C12, MSN, CXCL12, NEDD9, ITPK1, IRF2BPL, F3, RAB11FIP5, RGS17, APLP1, TAGLN2, GPC1, GRK6, NCOR2, IGF2BP1, WDR62, FCMR, MYLK, H2AC19, TGFB2, ATF3, BOP1, EVI2A, CCDC71, MDM2, AREG, FURIN, NHERF2, UPP1, CCDC61, ROS1, PHLDA1, NGFR, SYDE1, QSOX1, CNOT3, SPRING1, KLC2, RFPL4AL1, DOCK5, TRIB2, RBMS3, H2AC16, ITPR2, IQCJ-SCHIP1, FOCAD, TPRA1, CCL2, PTPRM, ARHGDIA, FAM91A1, NCEH1, TBX3, IGF1R, ABR, PLBD2, TSC22D4, YWHAH, SLC3A2, ARRDC1, ASPH, RNASET2, CCND2, RGL2, COMMD7, RASSF7, TMEM233, IGFBP7, ATF5, PAWR, SLC35C1, TNFAIP1, CCDC8, ANGPT1, HHIP, ATP2B1, CDC42EP1, CST6, NUAK2, NQO1, CAV3, RCAN3, SERPINF1, SEPTIN9, CTBP1, TBXA2R, C14orf132, CCDC68, H2BC13, XPR1, SOCS3, SLC14A1, SH3KBP1, COPG1, DLC1, PHYHD1, TNNI1, RGCC, TBC1D2, ITGB5, CARD16, CORO6, DOK7, R3HDM4, UCP2, BLK, GSTT2B, DDX17, UNKL, KRT34, TMEM164, RAB3D, TAF11L11, OSGIN1, ETNK2, PCLO, CDC50A, ANKRD28, KRT17, MAP2K1, ZIC1, MAB21L1, ASS1, ELMOD1, LOXL3, ITGB3, HMGA1, TLK1, RAB3B, EFNA5, TPBG, HHEX, COX7A1, IGF2, TPPP3, C5, PEX26, BMP4, DBNDD2, C1orf56, ZNF485, RNF26, CDKN1A, TOX, MSC, CHRNA1, TOR4A, MACIR, JAZF1, PAPSS2, ROR1, ALAS1, GPR161, H2BC5, NLGN1, CLDN11, MKX, GALNT16, NR2F2, GIPC1, KLHL35, MAPK7, IL13RA1, VASP, SMG9, MIB2, NT5DC3, MYF6, MYBPH, LEF1, ZFAND2A, MCFD2, DHCR24, MRPL37, ARID3A, VPS37C, ZNF93, H3Y1, PROSER2, ZNF730, GSTM4, KCNK17, RASSF4, NDRG2, H1-2, PLEKHF1, WBP2, MSTN, COL11A1, AXL, SFRP1, SSU72L6, USP18, H4C4, DRAM1, LAMP1, KLHL41, TMEM156, CYSTM1, PPP2R5B, TMEM255B, SGIP1, MEIS1, SLC1A4, CLDN5, PPP1R12C, SMTN, GPX3, TRAM2, SPANXA2, NEK7, TRIM28, FGFR4, SEMA7A, CBS, ALCAM, LIN7A, CEMIP, IL7R, RRM2B, RIMS1, AGPAT2, ATF7-NPFF, RBFOX1, PIP4P1, GATA2, PCGF5, TXNRD1, RFLNB, FXYD5, TSPAN15, PGRMC2, AP1S3, ITGA5, H3C12, DHRS3, DPP4, C1orf198, PLXNA2, MARCHF4, B4GALNT1, GPM6B, MED15, MARCHF2, ZYX, TBC1D8, STRN4, HBEGF, CAP1, H4C14, HES2, LRRC17, S1PR1, ABHD17A, RGS9, MYL9, ARHGAP17, EDIL3, MT-ND6, MPP7, H2BC21, CYGB, PXDC1, STX6, TGFBR3L, GSK3B, CBX6, H2BC4, SLC39A14, ACTC1, OLFML3, LY6K, GCA, DUSP23, ZSCAN18, RCSD1, FPR1, H1-5, H2AC12, VSIG10, USP2, SMPD1, COL13A1, CDA, H4C11, SNX27, PFKP, ADIRF, MICAL2, DUSP6, PAFAH1B2, LIMS2, CHPF, CC2D1A, GNB2, H3-7, MME, TSC22D1, LGALS3BP, TRIOBP, PLPP4, PKN1, PCYT2, APOBEC3C, NOL4L, UBQLN1, FABP5, CSF1, NEDD4L, ANK1, REXO4, MT-CYB, FHOD1, ITGA11, SLC16A14, H2BC10, NECAB1, LDAF1, FNDC3B, CRIM1, ZNF677, IL18, SIGLEC15, FGFR1, MKRN1, PHLDA2, GNA11, SLC30A7, KRTAP4-8, MAP3K7CL, BCHE, HOXB13, ANO6, SLC30A4, PPP1R13L, NRGN, EHD2, ABCC3, H1-0, MEF2C, CTPS1, RGPD8, CDH8, HES1, DUX4, H3C1, EFNB1, SEC14L1, IGF2BP2, NPM3, MUSK, TLN1, ICAM1, CAB39, S1PR2, TMCO4, SERPINB9, TSTD1, STK24, NIPAL3, AFAP1L1, DES, UBASH3B, CCDC9B, CHUK, AGPAT3, SDC2, MBP, CHAC1, SGK1, REPIN1, FLI1, PLAC8, LGMN, AMFR, CYP2U1, RAB5B, MIER2, JAM3, SP2, SLC35G2, KRT18, CDV3, H2AC7, RNF144B, TRIB3, LRRC8A, PBDC1, KDELR3, LAMA2, GNA13, EVA1C, H3C14, DIAPH1, FNBP1, CLTC, TNNT2, ARC, LITAF, FAM120C, PML, TRIM43, SOCS2, SLC7A1, TCN2, SNX9, RFPL4B, CORO7-PAM16, PIR, MET, PER1, MARVELD1, H3C8, NKX3-1, DHX32, F2R, SKP2, GPSM3, GBP2, H2AC18, CYBRD1, PPP1R15A, SYNPO2, PMP22, PLPPR2, CENPV, ANKRD1, FHL1, ADD1, NECTIN2, GNA12, DCAF10, SH3BP4, TRIM72, TCF7L1, TTLL11, PLS3, G0S2, TSPAN8, LRP10, TRIM43B, H2BC14, ACSM5, CDR2L, TGFBR3, MACROH2A2, SLC6A9, CASP1, SORBS2, NUPR1, ATP2A2, ACTA2, BEX1, CHCHD10, SPANXC, RRAS, LSP1, SHD, CYBA, SPHK1, H1-3, CADM3, SYTL2, SLC4A2, CNN2, ENPP4, LHX9, ZNF239, LOC102724594, GBX2, SECTM1, DUSP1, PEA15, EDN1, ADORA2B, DRAXIN, NID1, RAD9A, PRR15, H4C5, SLC7A11, SPECC1, BAG3, OGA, RBP1, MAMDC2, IFI30, SHISA4, PKNOX2, MT-ATP6, TERT, FAM43A, MKNK2, P2RX4, CITED2, FAM3C, SPANXA1, DCN, CDH15, PITPNM1, TAF6, ZDHHC2, SGCD, BASP1, FLNA, PC, CYFIP2, SVIL, S1PR5, PIM3, ARG2, H2BC18, STK10, LDLRAP1, HRCT1, KLHL5, EGFL7, LIN7C, LDLR, COL8A1, SPOCD1, DCTN1, UBE2V1, AIP, E2F4, SH3RF1, BLOC1S3, NBPF3, COL18A1, SMG7, EBI3, FMN2, PRKCA, ANGPTL4, TMEM100, FGF1, PXYLP1, SEPTIN4, ERBIN, SLC7A5, ETV4, CYB5R3, KRT7, MAOA, TNFRSF14, GMFB, EBF1, TGFB1, TPD52, RAB38, ZNF185, CHST2, GCHFR, SORBS3, KRT81, DKK1, NUDT4, KITLG, BCL6, MAP3K11, PACSIN3, REPS1, MOSPD2, H2AC14, RPS6KA4, TLR4, CD55, STX5, HSPB6, TGM2, ERCC6, H2BC15, NMRAL1, EXT1, CLPTM1, ASAP1, SEC31A, ATP2A1, B3GLCT, LRATD1, MCAM, PRXL2C, H2BC17, STK17A, PCSK1N, AKT1S1, TM6SF1, TNFRSF10D, LEPR, RUNDC3B, ZNF260, PVR, H2AC20, CSNK1E, FLNB, TRPC6, LOX, SAPCD2, HS3ST3B1, H3C11, ZNF43, H2BC7, BDNF, PAFAH1B1, DDIT3, RDH13, OAS3, TNFSF4, GSG1, ATP1A1, CCL20, MYMX, KRTAP2-3, LPAR1, EPAS1, PXN, FGL2, ARHGAP1, PCDH10, NEGR1, PINK1, MID1, SERPINE1, PIP4K2A, RIPOR2, GRAMD1C, PF4, PPME1, PMAIP1, PAX9, PRDM8, MAPK8, RGS20, PALMD, SMCHD1, CPTP, CLU, IGFBPL1, CNR1, XG, HEY1, CPNE8, SEC24A, P3H2, H2AC13, MT-ND4, PRR5L, EFHD1, ZNF358, H2AC8, H3C15, PSAT1, FBLIM1, C5orf46, FAH, TNFAIP3, STK32B, ARHGDIB, ME2, SLC52A2, TSR3, TAF11L12, NKX2-5, CAMTA2, GRAMD1A, DDAH1, MTSS1, BCAR1, GCNT2, ZNF544, GNAI2, H2AC21, NANS, KIF1C, FOXC2, DDX6, MT1A, STX3, SYNGR1, ARHGAP29, CTTN, LYSMD3, EPHA7, PTPRN2, MLKL, CPA4, P2RX6, EVA1A, ADORA1, ALDOC, PARM1, TMEM97, XBP1, CXCL1, SYNGR2, SLC48A1, NFATC3, CERS2, RFPL4A, FITM1, APOD, DIP2C, DSE, ATP6V0A2, TIMP4, SERPINE2, FTL, FYN, ACTRT3, FBN2, LPIN3, CCN2, INHBA, IL33R, NID2, EPHX1, LRRN4CL, MYOD1, JAG1, PRR14, SLC1A1, F2RL2, MAPRE2, SLC1A5, TEAD3, MSRA, LIMCH1, HDAC7
